Paper: PMC11172501
Gene lists read by software from the paper's tables and supplementary files (Rummagene). Names were converted to human gene symbols, whatever the organism studied; row order is not kept.

Column: ijms-25-05926.nxml-Table_1-Targets
Genes (7): FASN, G6PD, GLS, HK2, KDR, PFKFB3, PKM
